Paper: PMC11450372
Gene lists read by software from the paper's tables and supplementary files (Rummagene). Names were converted to human gene symbols, whatever the organism studied; row order is not kept.

Column: cd-23-1379_supplementary_tables_suppst1.pdf-0-Gene_ID
Genes (43): ADAM9, CDA, CEP290, CHCHD4, CMBL, COX7A2L, CTSZ, CYCS, DYNLL2, EIF4EBP2, ERH, FAAH, FABP6, FAM162A, GLRX, GPX1, HBA1, HBB, JTB, KRT13, LTF, NIT1, NPC2, PAXX, PLA2G12A, PLGRKT, PPP1R14B, PRR9, RANBP1, RPL11, RPL12, RPL14, RPL15, RPL3, RPL34, RPL36A, RPL9, S100A8, SLC44A4, SPRR1A, VGLL4, WFDC2, ZFAND3

Column: cd-23-1379_supplementary_figure_s13_suppsf13.pdf-0-Gene
Genes (20): CHFR, FBXW11, FBXW7, GNB1, MDM2, NEDD4, NEDD4L, PIAS4, RNF146, RNF6, SKP2, SMURF1, SMURF2, STUB1, SYTL4, SYVN1, TRIM11, TRIM25, TRIM33, WWP1
